Gene lists read by software from the paper's tables and supplementary files (Rummagene). Names were converted to human gene symbols, whatever the organism studied; row order is not kept.

Genes (10): C12orf57, C2, C3, C4A, C5, C6, C7, C9, PLAC8, SUPT20H
Column: fmed-10-1210872.nxml--Item; fmed-10-1210872.nxml--Items
Caption: interns are represented by the x and y axes of the IPA chart, respectively. **Table 3**  IPA results of the workplace vertical violence of nursing interns (n = 120)C1C2C3C4C5C6C7C8C9C10C11C12C13C14C15Center

Paper: PMC10569029
